Paper: PMC11528048
Source: Rummagene, which extracts columns of genes from supplementary tables. Genes are given as human symbols even where the study used another organism, and not in the table's order.

Column: 41467_2024_53805_MOESM3_ESM.xlsx-Feuil1-Unnamed_1
Genes (62): DNAJC21, MDN1, BUD23, UTP20, PES1, FPR3, UTP23, DNAI7, EXOSC10, UTP4, RSL24D1, EBNA1BP2, DNTTIP2, NOP58, KCNH2, PUM3, POLR1A, MAK16, UTP3, WDR36, RRP15, SLX9, GRWD1, NOP2, NSMCE3, RRP9, AATF, DDX52, PEX5, SRSF5, TOP2A, PPAN, UTP18, HAS1, NOP56, SCARF2, RIOK1, DKC1, PWP2, NET1, WDR43, NOP9, BMS1, PDCD11, POLR1G, DDX47, NOL6, RBM28, RASL10B, FAF1, GAR1, RRP12, RRP8, RPF2, TOP1, POLR1F, MPHOSPH10, NOP14, URB1, KRI1, RRN3, SRFBP1
